Gene lists read by software from the paper's tables and supplementary files (Rummagene). Names were converted to human gene symbols, whatever the organism studied; row order is not kept.

Genes (855): AAK1 ABHD18 ABLIM3 ABRAXAS2 ABTB3 ACAP2 ACER3 ACKR4 ACOT8 ACSL1 ACTB ACTR1A ACVR2B ADAMTS6 ADAMTS7 ADCY7 ADGRL2 ADRA2A AFF1 AFF2 AFF4 AGBL2 AHCYL1 AHCYL2 AK4 AKAP3 AKNAD1 AKT3 AKTIP ALCAM ALDH1A2 ALKBH4 AMOTL1 ANAPC16 ANGEL1 ANK3 ANKIB1 ANKRD22 ANKRD28 ANKRD34B ANKRD52 ANP32E ANXA3 APC APOBEC2 AQP1 ARF4 ARFIP1 ARHGAP21 ARHGAP33 ARHGEF10 ARHGEF4 ARHGEF6 ARHGEF7 ARID3B ARK2C ARK2N ARL13A ARL4A ARL5B ARL8A ARMC8 ARNT ASAP1 ASB7 ASCL1 ASH1L ASPH ATF3 ATF7 ATG12 ATP1B1 ATP2B1 ATP2B3 ATP7A ATRNL1 ATRX ATXN2L AZIN1 BACE1 BACH1 BAZ1A BBS7 BCL11A BCL2L14 BCLAF3 BCOR BICRAL BLID BLMH BMPER BMPR2 BNIP3L BPHL BRD10 BRD8 BRWD1 BSN C11orf87 C12orf76 C2CD5 C3orf38 C7 CABYR CACNA1C CACNA1G CALU CAMTA2 CAPN6 CAPRIN1 CAPRIN2 CAPS CARF CARNMT1 CASD1 CAVIN2 CCDC178 CCDC184 CCDC186 CCDC34 CCDC66 CCNC CD2AP CD81 CDH9 CDYL CELF2 CFL1 CHAC2 CHCHD1 CHMP2B CHORDC1 CHTOP CIT CKAP5 CKB CKS1B CLASP2 CLCN5 CLIC4 CLSTN1 CLSTN2 CNKSR2 CNOT1 CNOT4 CNP CNR1 CNR2 CNTD1 CNTNAP3B COG5 COL4A6 CPEB2 CPEB3 CPNE6 CPSF7 CREBZF CREG2 CRIM1 CRPPA CRY2 CSAD CSF1R CSF2RA CSH2 CSNK1E CSTF2 CSTF3 CUL2 CUX1 CXCL12 CYB5D1 CYP2U1 DACH1 DAG1 DCAF8L1 DCUN1D4 DCX DENND2B DENND4B DGUOK DLAT DLEC1 DLG1 DLG2 DLG4 DLG5 DNAAF5 DNAJB14 DNAJC5B DNER DOCK3 DRAM1 DSC2 DUSP4 DYNC1LI2 DYNLT1 DYRK3 E2F1 EBF2 EBF4 EFCAB14 EFEMP1 EGLN3 EIF3J EIF4A1 EIF4E EIF5A2 ELF4 ELOVL2 EMSY EMX2 ENPEP ENPP2 ENPP4 ENTPD5 EPHA4 EPHA8 EPHB1 EPS15 EPS8 ERBB4 ERG ERRFI1 ESRP2 ESRRG ETV5 EVA1C EXD1 EXOSC3 EXPH5 EYA4 FAM120A FAM13A FAM13B FAM222B FAM76B FAM91A1 FAR1 FAR2 FASLG FBN2 FBXO30 FBXO8 FBXW11 FCHSD2 FGA FGF1 FGF12 FHIP1A FNBP1L FNDC3B FOXC1 FOXJ3 FOXO1 FOXO3 FREM3 FRMPD4 FUT9 FXYD6 FZD10 GALNT13 GALNTL6 GAPT GAS2L1 GATAD2B GATM GCM2 GDI1 GH1 GIT2 GJB1 GJB2 GLCCI1 GLIPR1 GLO1 GLRA2 GLS2 GLUD1 GNA13 GNAS GNG10 GNG2 GOLGA6A GOLPH3 GPBP1 GPD1 GPR34 GPT2 GRB2 GRIA4 GRIK1 H2AZ1 H3-3A HAPLN1 HAPSTR1 HAS2 HCN1 HEATR1 HEBP1 HECW1 HERPUD2 HMGXB4 HNRNPA3 HNRNPDL HNRNPUL1 HOMER1 HOXA9 HOXB5 HOXC5 HOXC8 HOXD10 HOXD11 HSD17B4 HSDL2 IFT70A IGSF11 INO80D IPPK IQCB1 IQSEC1 IRF2 IRS1 IRX5 ITPKA ITPKB IVNS1ABP JADE1 JAG1 JARID2 JUN KANSL1 KANSL1L KATNAL1 KCMF1 KCNG3 KCNIP1 KCNK17 KCNMA1 KCNMB2 KCNN2 KCTD8 KDM5B KDM7A KHDC4 KHDRBS1 KIAA0408 KIAA1143 KIAA1549 KIF21A KIF21B KIF5B KLHL14 KLHL18 KLHL32 KLHL9 KLRG1 KMT2A KNL1 KPNA4 KPNB1 KRABD5 KRAS KRT31 KRTAP1-1 KSR2 KYAT3 LAMB4 LAMC1 LAMP2 LAMTOR1 LARP4B LARS1 LATS2 LEF1 LEPR LGI1 LHFPL4 LILRB2 LIN9 LMAN2 LMX1A LRATD1 LRCH3 LRGUK LRP1B LRRN3 LRRTM2 LRRTM4 LSM12 LSM14A MAB21L1 MAFF MAGI2 MAMDC2 MAP1B MAP3K2 MAP3K5 MAPRE2 MAPRE3 MARCKSL1 MAT2A MBP MBTD1 MCM4 MDM2 MECOM MED14 MEF2C MEF2D MEGF9 MEIOC MFSD6 MID1 MINDY2 MIP MME MMP16 MOB1A MOSPD1 MPP3 MRPL4 MS4A3 MSH2 MSH3 MSI1 MSL2 MSN MTA2 MTF1 MTMR1 MTMR4 MVB12B MXD4 MYCN MYH9 NAA15 NAALADL2 NADK2 NALF1 NAV1 NAV3 NCR3LG1 NDRG1 NDUFS4 NECTIN4 NEGR1 NEK1 NEUROD4 NEXMIF NFAT5 NFIB NHLRC2 NHLRC3 NKAIN2 NKAPD1 NKX2-1 NOCT NOVA1 NPEPPS NPIPA5 NPPC NR1H4 NR4A2 NRAS NRIP1 NRK NRP1 NRP2 NRXN3 NTN4 NTNG1 NUDT11 NUDT4 NUTM2G NWD2 OCRL ODAPH ONECUT2 OOSP2 OR2H1 ORC5 OSBPL6 OSBPL8 OTC PABPC4 PACSIN1 PAFAH1B1 PAIP1 PAK5 PALM2AKAP2 PARP15 PATZ1 PAX6 PBX3 PCDH11X PCDH11Y PCDHA1 PCDHA10 PCDHA11 PCDHA12 PCDHA13 PCDHA2 PCDHA3 PCDHA4 PCDHA5 PCDHA6 PCDHA7 PCDHA8 PCDHA9 PCDHAC1 PCDHAC2 PCK2 PCNP PCSK2 PDE11A PDE3A PDP2 PDYN PEA15 PEX12 PGM1 PGM3 PHF2 PHF20L1 PHF6 PHLPP1 PIEZO2 PIK3C2B PIKFYVE PITHD1 PITPNM2 PITX2 PKIB PLEKHO2 PLP1 PLPPR4 PLPPR5 PMP22 POGK POGZ PPARGC1A PPP1R1C PPP1R8 PPP2R5E PPP3R2 PPP4R1 PPP6R3 PRDM2 PRICKLE1 PRKCA PRKCQ PRLR PRP4K PRR11 PRRX1 PSD3 PSMA2 PSMC2 PSMD10 PTBP3 PTCH1 PTEN PTGR3 PTP4A2 PTPN3 PTPN9 PTPRD PTPRK PTRH2 PWP1 QRICH1 QTMAN R3HDM1 RAB14 RAB5A RABGAP1 RADX RAET1L RAI14 RALA RANBP17 RANBP3L RANGRF RAP2B RAPGEF2 RASGRP3 RASSF5 RBM4 RBPJ RCN2 RDM1 REEP1 REEP3 RELCH RGL2 RGS7BP RGSL1 RHBDF1 RHOA RIMS1 RIMS3 RMDN3 RNF103 RNF11 RNF17 RPN2 RPS6KA1 RSBN1 RSF1 RSPO3 RTF1 RUNX1T1 RYBP S1PR3 SAMD4B SAXO6 SCARA5 SCFD1 SCLT1 SCML4 SEC14L1 SEC23B SEC23IP SEL1L SEM1 SEMA3A SEMA6A SEMA6D SEPTIN6 SEPTIN8 SERPINB7 SERPINB8 SETD3 SGMS1 SGPP1 SH3BGRL3 SH3PXD2B SKI SLC18A1 SLC22A3 SLC22A5 SLC22A8 SLC25A25 SLC26A8 SLC30A7 SLC36A4 SLC39A10 SLC4A10 SLC5A3 SLC5A9 SLC6A15 SLC7A11 SLC9A9 SMAD4 SMARCA5 SMARCC1 SMC4 SMG8 SMIM14 SMIM21 SMIM43 SNCAIP SNX16 SNX18 SNX21 SNX27 SNX5 SNX9 SOS2 SOX1 SOX11 SOX12 SOX6 SP1 SPAM1 SPAST SPATA1 SPEG SPEN SPHKAP SPIN1 SPIRE1 SPOPL SPRED1 SPTBN1 SPTBN4 SPTSSB SPTY2D1 SRGAP3 SRSF1 SRSF10 SRSF11 SRSF2 ST6GALNAC5 STAG2 STARD7 STK39 STMN1 STX2 SUB1 SUMO1 SUMO2 SUN2 SUSD4 SUSD6 SYNCRIP SYT1 SYT10 SYT11 TAB2 TAB3 TACC1 TAOK1 TASOR TBC1D12 TBC1D15 TBL1XR1 TCF12 TCF7L2 TCFL5 TCP11L1 TDG TEAD1 TECRL TENM3 TENT2 TENT4A TENT5D TESPA1 TET2 TFPI TFRC TGFBR1 THBS1 THEMIS THSD7A TIAM1 TIMM23 TIPARP TIPRL TLCD3A TLR5 TM9SF3 TMBIM1 TMBIM6 TMED5 TMED7 TMEM161B TMEM168 TMEM170B TMEM184C TMEM213 TMEM237 TMEM255A TMEM65 TMEM68 TMEM70 TMF1 TMPRSS4 TNKS2 TNPO1 TNRC6A TNRC6B TOGARAM1 TOM1L1 TPM1 TPR TREML1 TRIB1 TRIOBP TRPC5 TSC22D2 TSC22D3 TSPAN2 TTN TTPA TUSC3 UBA1 UBA2 UBA6 UBAP1 UBE2D2 UBE2H UBE2Z UBE4B UBL3 UBQLN1 UBQLNL UBXN1 UNC5A USF3 USP10 USP14 USP9X USP9Y UTRN UVRAG VAMP1 VAMP3 VASH2 VCAN VCF2 VIPAS39 VPS13D VPS26B WARS2 WDR1 WDR20 WDR47 WDR48 WDR75 WNK3 WWC2 XIRP2 YAE1 YKT6 YWHAH YWHAZ ZBTB1 ZBTB10 ZBTB24 ZBTB26 ZBTB34 ZBTB37 ZBTB38 ZBTB39 ZBTB43 ZBTB44 ZCCHC4 ZEB2 ZFC3H1 ZFHX3 ZFHX4 ZHX2 ZIC1 ZIC4 ZIC5 ZMYM1 ZMYM6 ZMYND11 ZNF100 ZNF148 ZNF236 ZNF385B ZNF449 ZNF451 ZNF516 ZNF547 ZNF554 ZNF571 ZNF609 ZNF619 ZNF706 ZNF829
Column: mmc1.xlsx-hsa-miR-1258-target_symbol

Genes (842): AADACL3 ABCA3 ABHD12 ABI3BP ACAD9 ACER3 ACOT11 ACOXL ACTN2 ADAM12 ADAM17 ADAM18 ADAMTS19 ADAMTSL4 ADCY10 ADIPOR2 AGAP1 AHCTF1 AHR AKIRIN1 ALKBH1 ALOX5AP ALOXE3 ALS2 AMOT ANHX ANKRD36 ANKRD44 ANKS6 AP4M1 APBA1 APC APPL1 ARFGEF1 ARHGAP33 ARHGAP5 ARHGEF33 ARID4A ARID5A ARIH1 ARL10 ARL4A ASAP2 ASF1A ASNS ATF7 ATG5 ATL3 ATP1B1 ATP5MJ ATP6V1A ATP6V1C2 ATP6V1F ATP8A1 ATXN1 ATXN7L1 AURKA AVL9 BACH2 BAGE4 BBS9 BCL11A BICRAL BLTP3A BMAL1 BRIP1 BTAF1 C17orf75 C1orf35 C5 C5orf24 C6orf89 CAB39 CACNA1H CADM2 CAMTA1 CAND1 CAND2 CAPN9 CASK CBFA2T2 CCDC14 CCDC144A CCDC180 CCDC32 CCDC66 CCNI CCNJ CD200R1 CD2AP CD52 CD63 CD8B CDADC1 CDC42EP3 CDC42SE1 CDC42SE2 CDC50A CDC50B CDH2 CDH5 CDK1 CDK12 CDK2 CDY1 CDY1B CDY2A CDY2B CDYL2 CEP112 CEP55 CEP76 CEP85L CERS5 CFAP68 CFAP69 CFAP73 CHAMP1 CHD1 CHD3 CHD5 CHMP1A CHRDL1 CHST6 CIITA CLCC1 CLEC2D CLECL1 CLMB CLOCK CMIP CNNM1 CNOT4 CNOT6L CNR1 CNTN3 CNTN5 COL16A1 COL4A4 COL4A5 COL6A6 COL8A1 COMMD10 COP1 COPS5 COX6C CPD CPEB1 CPLX2 CPM CPSF7 CREBZF CRKL CRTAP CRYBG3 CS CSAG1 CTCF CYP1B1 CYP4F2 DAPP1 DAW1 DAZAP1 DCDC2 DCTN3 DCUN1D1 DDI1 DDX17 DDX42 DENND5B DICER1 DIDO1 DIP2A DIPK2A DKK3 DMGDH DMRTB1 DMTF1 DNAAF3 DNAI4 DNAJC24 DNMT3A DOCK10 DOK6 DPT DST DTX3L DUT DYNC2H1 DYNLRB1 DYRK2 E2F2 EDA2R EDC3 EFNB2 EGFR EIF2AK1 ELP3 ENAH EOGT EPCIP ERC2 ERGIC3 ERP44 ESRRG ETF1 EVL EXT1 FABP3 FAM135B FAM186A FAM219A FAM222B FAM241A FAM76A FAM78B FAM9C FANCF FBXL17 FBXL8 FBXO16 FBXO45 FDXR FGFBP2 FGFBP3 FILIP1L FKBP14 FKBP1B FMN1 FMR1 FOXK1 FOXL2NB FRA10AC1 FRG2B FRMD4A FSD1L FSTL1 FUBP3 FUS FZD3 FZD6 G3BP1 GABBR2 GABPA GABPB1 GABRB1 GABRB3 GAL3ST3 GALNTL6 GAPVD1 GAS2L3 GATC GBGT1 GCNT3 GEN1 GFRA2 GGT7 GIN1 GNAQ GOLPH3L GOSR1 GPC4 GPR157 GPR158 GPR176 GRIA1 GRIA2 GRM1 GRM7 GUF1 HACL1 HCN4 HDAC2 HELZ HEPH HERC1 HERC2 HMGB1 HMGB2 HMGN5 HNRNPA1 HNRNPA1L2 HNRNPA2B1 HNRNPA3 HOXA10 HOXD13 HPRT1 HSD17B12 HSPA4 HTR5A IDH3B IFT38 IGF2R IGSF5 IKBIP IKZF2 IL23R INO80D INPP5K INTS14 INTS6 IPCEF1 IPO13 IQSEC2 IRAK1 IRAK1BP1 IRX6 ISY1 ITGA1 ITGA10 ITPA ITPR1 ITPRIPL2 ITSN1 JARID2 JAZF1 KALRN KCMF1 KCNK15 KCNK7 KCTD9 KDM4A KDM4B KDM7A KIAA1549 KIF26B KIF5C KIR3DL2 KLF13 KLHDC9 KLHL27 KMT2C KMT5A KMT5B KRT36 KRT80 KRTAP24-1 LACC1 LAMP2 LCOR LCTL LETM2 LIN9 LRBA LRCH3 LRP1B LRRC2 LRRC27 LRRC69 LRTOMT LTAP1 LY86 LYG2 LYST MAGI1 MAML2 MAN2B2 MANEAL MAP3K9 MAP4 MAP4K3 MAP4K4 MAP7 MARCKSL1 MAVS MBD6 MBTD1 MCM10 MCTS2 MDGA2 MECP2 MED1 MED20 MEF2D METTL4 MGA MGAT4A MID1 MIER1 MIER3 MLEC MME MN1 MOAP1 MOB3B MON1B MORC3 MOV10L1 MROH7 MRPS18B MSI1 MSL2 MSS51 MSTN MTARC2 MTHFD1L MTMR9 MTR MTUS2 MYL4 MYOCD MZT1 NAA15 NAA30 NALCN NAP1L5 NAPA NCALD NCAM1 NCOA2 NCOA7 NCR3LG1 NDE1 NDUFA10 NDUFA9 NEDD4 NEGR1 NEK1 NEK9 NEURL1 NEUROD2 NFAT5 NGDN NHS NIPBL NMI NMNAT3 NOTCH1 NPM1 NR1I3 NR3C2 NR4A2 NRIP3 NSD1 NSMF NUCB2 NUDT10 NUDT12 NUFIP2 NUMBL NUP88 NUS1 NUTM2D NUTM2G OASL ODAPH OGT ONECUT2 OPHN1 OR1L4 OR7G1 OSBPL11 OSBPL5 OSBPL9 OTOP2 OTX2 OXCT2 PABIR1 PABPC3 PABPN1 PADI4 PAPOLA PAPPA PARP3 PAXIP1 PCBP1 PCBP2 PCCA PCDH11X PCDH11Y PCDH17 PCDHA6 PDE3B PDE4D PDE7B PDGFRB PDLIM4 PDXDC1 PEG3 PER3 PEX10 PEX26 PFAS PGPEP1L PHACTR4 PHC1 PHF2 PHF20 PHF20L1 PHF3 PHF6 PHF8 PIGR PIP4K2B PIWIL2 PKD2 PLA2G4E PLA2R1 PLAGL1 PLCB4 PLD6 PLPBP PNN POLB POLR1B POLR1F POU2F1 POU3F1 POU3F2 PPCDC PPEF1 PPIP5K1 PPM1A PPM1E PPM1F PPM1M PPME1 PPP1R15B PPP3CA PPP4R2 PPP4R3B PPP6C PRDM2 PRDX4 PRKCD PRKX PRMT9 PRP4K PRPF38A PRR23E PRR3 PSMD11 PSME3 PSORS1C1 PTAR1 PTCHD1 PTCHD4 PTPN4 PTPRJ PUM2 PURB PXDN QSOX1 QTMAN RAB11FIP1 RAB14 RAB1A RAB39A RAB3IP RAB6A RANBP17 RAP1GAP2 RASAL2 RASSF2 RBBP4 RBM12 RBM14 RBM46 RBM5 RBM7 RBMS1 RBPJ RER1 REV3L RFC3 RFFL RFK RFX7 RGS17 RGS22 RGS8 RIF1 RIMS2 RMND5A RNF138 RNF144B RNF19A RNF4 RNPC3 ROM1 RPE65 RPIA RPL15 RPS2 RPS6KA3 RSF1 RTL10 RUNX2 S100A7A S100PBP SAMD3 SAMD7 SAPCD2 SAR1A SARNP SBNO1 SCN3A SCN4B SCYL2 SDR39U1 SEC23A SEC24A SECISBP2L SELENOS SEPHS2 SERP1 SFXN4 SGCD SGTB SH2D3A SH3PXD2A SHANK2 SHISAL1 SHOX2 SHTN1 SIAH1 SIGLEC12 SKA2 SLAIN2 SLC12A6 SLC25A35 SLC26A2 SLC26A5 SLC35A3 SLC35H1 SLC38A1 SLC39A14 SLC41A2 SLC44A1 SLC46A1 SLC49A3 SLC4A7 SLC5A3 SLC6A6 SLC8A1 SLC9C1 SLCO2B1 SLITRK2 SLTM SMAD1 SMARCB1 SMARCD1 SMARCE1 SMCHD1 SMG7 SMIM21 SMIM3 SMPD4 SMR3B SMYD2 SNAPC3 SNIP1 SNX20 SNX4 SOFU1 SON SORL1 SOWAHB SOX13 SOX2 SOX5 SOX6 SP100 SP4 SP5 SPATA9 SPMIP11 SPON1 SPOUT1 SPRED1 SPRY3 SPTLC1 SRSF1 SSTR1 ST18 STAG2 STAMBP STAMBPL1 STAT4 STAU1 STK31 STON1-GTF2A1L STPG4 STRAP STRIP2 STRN STRN4 STT3A STT3B STX10 STX11 STX7 SUMO1 SUPT3H SVBP SYNGR2 SYT1 SYT14 SYT15 SYT16 SYTL3 SZT2 TAF5 TAF5L TAL2 TANC2 TAOK1 TAOK3 TBC1D19 TCERG1 TCHP TCTN3 TDRD3 TENT5A TERB2 TERF2 TET2 TET3 TEX2 TFCP2L1 TG TGFBR1 TGIF2 THADA THAP2 THRB TIMM8B TLCD5 TLE3 TLK2 TLR6 TM4SF18 TMED2 TMEM127 TMEM147 TMEM170B TMEM263 TMEM72 TMEM94 TMF1 TMOD3 TMTC3 TMX1 TNFAIP2 TNFRSF17 TNFSF12 TNKS2 TNPO2 TNRC6A TNRC6B TNRC6C TOPORS TOR1AIP2 TP53BP1 TPBG TRAF6 TRAFD1 TRAM2 TRIM27 TRIO TRPC3 TSC22D4 TSEN34 TSHR TSLIG1 TSPAN6 TSR3 TUSC3 TXNRD2 TYW2 UBA2 UBE2D3 UBE2E1 UBE2G1 UBE2L3 UBE2QL1 UBFD1 UBIAD1 UBQLN1 UBR1 UNC45B UPRT UQCC4 URB1 USP1 USP19 VAMP7 VAT1 VDAC1 VEZT VGLL4 VIT VPS13B VPS35L VPS8 VSIG10 VWA5A WDR26 WDR48 WHRN WIPF2 WTAP WWC2 WWC3 XIRP2 YAE1 YES1 ZBTB2 ZBTB46 ZC3H12C ZC3H6 ZC3HAV1 ZDBF2 ZDHHC21 ZDHHC24 ZFP2 ZFP30 ZFYVE26 ZKSCAN1 ZMYND11 ZNF100 ZNF148 ZNF175 ZNF207 ZNF225 ZNF229 ZNF280C ZNF317 ZNF333 ZNF365 ZNF395 ZNF496 ZNF609 ZNF662 ZNF680 ZNF697 ZNF7 ZNF704 ZNF747 ZNF784 ZNF830 ZNRF2
Column: mmc1.xlsx-hsa-miR-490-3p-target_symbol

Genes (768): ABCA12 ABCF2 ABHD2 ABHD5 ABRACL ABRAXAS2 ACTN1 ACVR2A ACVR2B ADCY6 ADCYAP1 ADGRB3 ADGRE3 ADGRL3 ADSS2 AFF2 AFF3 AGBL4 AKR1C4 AKR7A2 ALDH1A2 ALG10B ALG6 ALKBH1 AMMECR1L AMPH ANK1 ANK2 ANKH ANKRD34C ANKRD36 ANKRD52 AP1G1 AP1S2 AP2B1 AP3B1 APBB2 APOC3 APOOL APPL1 AQP4 AREG ARHGAP26 ARHGAP42 ARHGAP5 ARID5B ARK2N ARL3 ARL4D ARMCX4 ARPP19 ASIC1 ASRGL1 ATP1B1 ATP5F1E ATP6V1G3 ATRX ATXN2L AVPR2 BAAT BACH1 BAHD1 BAIAP2 BAZ2B BCL2L14 BCL9L BCOR BDNF BFAR BHLHE40 BICRAL BMP2 BOC BPY2 BPY2B BPY2C BRD3 BRINP2 BTAF1 BTBD3 BTBD7 BTC C12orf42 C21orf91 C8B C9orf72 CA14 CA7 CACNA1C CACNA1D CADPS CAGE1 CALCR CAPN3 CAPN6 CARF CAST CAV1 CBL CBR1 CBX5 CCAR1 CCAR2 CCDC24 CCDC88A CCND2 CCNL1 CCSER2 CD164 CD28 CD47 CDC123 CDH2 CDK17 CDK18 CDK2 CDK5R1 CELF2 CFAP97D1 CHRDL1 CHST11 CIT CKS1B CLEC12B CLIP4 CLN3 CMTR2 CNOT2 CNOT8 CNTN3 COL6A1 COLEC11 COMMD8 COP1 COX8A CPEB2 CPO CPSF6 CREB5 CRLF3 CRYBA1 CST8 CTDSP2 CTNNA2 CTNND1 CXADR CYFIP2 CYP2D7 CYP4B1 CYTH1 DAAM1 DAB1 DACH1 DAG1 DCAF6 DCAF8L1 DDI1 DDX10 DHX38 DIAPH1 DIAPH2 DIAPH3 DLG3 DLX5 DNAH3 DNAJB14 DNAJC16 DNM3 DPP4 DPYSL3 DRC11 DRD2 DSCAM DSCC1 DTL DTNA DUS4L DUSP14 DYNC1I2 DYNLRB2 E2F6 EBLN2 ECT2 EDARADD EDC4 EEF1AKMT1 EEIG1 EFCAB13 EGLN3 EIF2AK4 EIF3A EIF3F EIF4E2 ELAVL3 ELOVL5 EMC2 EMCN EML2 ENAH EPB41L4B EPHA3 EPHA4 EPM2A ERBIN ERP27 ETF1 EVA1A EYA3 F2 FAM131B FAM135A FAM43B FAM76B FAM81A FBXL3 FBXO33 FBXO41 FBXW2 FCRLA FERMT2 FGF14 FGF5 FGGY FGL1 FGL2 FHDC1 FHL5 FKBP9 FLI1 FNBP1L FNDC3A FNDC3B FOS FOXG1 FOXJ3 FRMD5 FRMD6 FRS2 GALNT1 GALNTL6 GAPDHS GATAD2B GBGT1 GCH1 GDI1 GIGYF1 GINS3 GIT2 GLA GLDC GLS GNPTG GNRHR GON4L GPAM GPATCH8 GPR176 GPR180 GPSM3 GPX5 GRB10 GRHL2 GRIA1 GRIA2 GXYLT1 H2AP HECTD3 HECW1 HERC3 HLA-DMB HMGB1 HMGCS2 HMGN2 HNRNPA0 HNRNPH2 HOMER1 HOXA13 HPS5 HS6ST2 HSPD1 HTR1D HTR2C HTR5A HUWE1 IFNGR2 IFT46 IFT52 IL23R IL7 INHBC IREB2 JAK2 JMJD8 JOSD1 KANK2 KAT2A KAT6A KAT6B KATNBL1 KCMF1 KCNA5 KCNIP2 KCNN2 KCNS3 KDM3A KDM3B KEL KHDRBS2 KIAA1549 KIAA1755 KIF26A KIF3B KIRREL1 KIZ KLC4 KLF12 KLHL13 KLHL14 KLHL15 KMT2C KMT2E KMT5B KRAS KRTAP1-5 LAMC1 LAMP5 LAMTOR1 LAMTOR3 LCE1D LCE1E LCOR LGI1 LHFPL3 LHX9 LILRA1 LILRA5 LIMK2 LIMS3 LIN28A LMO4 LMOD1 LRATD1 LRCOL1 LRFN2 LRFN5 LRRC55 LRRC74A LRRTM3 LTAP1 LUC7L3 LYPD6 LYPLA2 MAEA MAGI1 MAGI2 MAL MAL2 MALT1 MAP10 MAP1B MAP3K10 MAP3K12 MAP3K19 MAP3K7 MAPK14 MAPK7 MAPK9 MARCHF10 MARCHF8 MARF1 MARK4 MARVELD2 MAT2A MAT2B MATR3 MBNL1 MBTD1 MBTPS2 MEF2C MEIS2 METAP2 METTL9 MIDEAS MIER3 MLANA MLH3 MLLT3 MMP16 MNT MORF4L1 MPC1 MSN MSTN MTCP1 MTDH MUSK MVP MYCBP2 MYT1L NAB2 NAE1 NAIP NAT10 NAV1 NBR1 NCAM1 NCAPG2 NCOA7 NEUROD1 NEUROD2 NF1 NFASC NFIX NFYB NHS NKD1 NKX3-2 NLRP3 NMRK1 NOTCH2 NOTCH4 NOX5 NPNT NPR2 NR5A2 NREP NRIP1 NRN1 NRXN1 NSD3 NTNG1 NUP50 NUPR2 OCIAD1 ONECUT1 OPCML ORC4 OTUD1 OTUD3 P4HA1 PA2G4 PABPC1L2A PABPC1L2B PAFAH1B1 PAK5 PAN3 PAPOLB PAXBP1 PBX3 PCDHA1 PCDHA10 PCDHA11 PCDHA12 PCDHA13 PCDHA2 PCDHA3 PCDHA4 PCDHA5 PCDHA6 PCDHA7 PCDHA8 PCDHA9 PCDHAC1 PCDHAC2 PCGF5 PCNT PCNX2 PDCD7 PDE1B PDE1C PDE4D PDE8B PDGFRA PEG10 PFKFB2 PHACTR4 PHF19 PHF2 PHF6 PIEZO2 PIGB PIGK PIK3C2A PIK3CA PITPNM1 PITX1 PKD2 PLA1A PLAG1 PLCB1 PLCE1 PLCH1 PLEKHA7 PMPCA POFUT2 POGK POU2F2 POU4F1 PPARGC1A PPM1B PPM1E PPP1R11 PPP1R21 PPP1R8 PPP2R5B PPP3CB PRDM5 PRICKLE2 PRKD3 PRL PRMT8 PRPF3 PSD3 PSMD1 PSMF1 PTBP3 PTGER3 PTH2R PTPRD PTPRK PTPRT PUS10 R3HCC1L RAB10 RAB30 RAB35 RALGAPA1 RANBP10 RANBP17 RANBP2 RAP1GDS1 RAP2C RARB RASGEF1B RASSF2 RBFOX2 RBM27 RBMX RCN1 RFX4 RGS2 RHBDL3 RHEX RIC8B RICTOR RIMS3 RMI2 RNASE4 RND2 RNF121 RNF152 RNF19B RNF4 RNPS1 ROBO1 ROR2 RPAP3 RPL7A RPRM RPS6KA4 RPS6KB1 RRAGA RRN3 RSBN1 RTL3 RUNDC3A RUNX2 SALL1 SARNP SCML2 SCN1A SDCBP SEC24A SEH1L SEL1L3 SELENOO SEMA3A SEMA6D SEPTIN11 SEPTIN3 SEPTIN6 SEPTIN8 SERPINB10 SET SETD3 SETD7 SGCB SGPP1 SH3GL3 SH3RF1 SH3RF2 SHANK2 SHANK3 SHISA7 SHTN1 SIDT1 SIK3 SIRT5 SIX4 SLC17A8 SLC18A2 SLC25A27 SLC25A33 SLC30A5 SLC35A2 SLC35G1 SLC38A1 SLC44A1 SLC4A8 SLITRK2 SLMAP SLN SMARCAD1 SMARCD3 SNAP25 SNCB SNRPN SNURF SNX27 SNX6 SOSTDC1 SOX11 SOX2 SOX4 SP1 SPAG11A SPAG11B SPATA6 SPG7 SPHKAP SPRED3 SPTBN1 SPTY2D1 SRGAP3 SSUH2 STARD3NL STAU1 STC1 STEEP1 STK26 STXBP5 SYPL1 SYT11 TAB3 TAF1 TAF5 TAOK1 TBC1D22B TBCK TBK1 TCF12 TCFL5 TEAD1 TEFM TENT4B TET1 TF TFAP2A TFDP1 TFDP3 TGIF2LY THAP6 THSD7B TIAL1 TIAM1 TIMM23 TLE4 TLK2 TLL1 TMCC1 TMED7 TMEM123 TMEM132D TMEM151A TMEM158 TMEM163 TMEM170B TMEM184C TMEM260 TMEM267 TMX3 TNFRSF10B TNFSF10 TNFSF11 TNPO1 TOM1L1 TOX TOX3 TP53AIP1 TRAFD1 TRAPPC4 TRIB2 TSC1 TSEN15 TSGA10 TSPAN33 TTC29 TTC7A TUBA1B TUBB4B TUBGCP4 TUSC2 TWF1 TXLNA U2SURP UBE2QL1 UBE3D UBL3 UBR1 UBR3 UBXN7 UBXN8 UGCG UIMC1 UNC80 USP17L2 USP37 USP43 USP6NL UTRN UVRAG VAMP2 VANGL2 VCPKMT VPS35 WASF1 WBP1L WBP2NL WDFY3 WDR26 WDR37 WDR4 WDR44 WDR48 WDR6 WIPF2 WLS WWC2 WWOX WWP1 XIAP XKR9 XPO5 XRN1 XRN2 YBX2 YWHAB YWHAQ YWHAZ YY1 ZBTB33 ZBTB4 ZCCHC4 ZCCHC8 ZDHHC15 ZDHHC17 ZEB1 ZHX1 ZIC5 ZNF134 ZNF143 ZNF24 ZNF347 ZNF385B ZNF423 ZNF608 ZNF770 ZXDB
Column: mmc1.xlsx-hsa-miR-490-5p-target_symbol

Genes (95): ADAMTS6 ADRA2A AKAP11 ALDH6A1 ARHGDIA ARRDC3 ASIC4 ATXN1 CCDC62 CCNE1 CCNT2 CCNY CHEK1 COG3 CPEB3 CPNE8 CPS1 CRISPLD2 CRYAB DBT DGKD DKK2 DMRT3 DPF3 EID2 EPB41L4B FBXO3 FBXO45 FOXJ3 GIT2 GOLM2 GPHN GPRASP1 HIVEP2 HTR6 IRGQ JARID2 KIF5C KPNA1 LCE1E LCLAT1 LIN7A LOX LRRC47 MGAT2 MYCN NADK2 NDUFA10 NELL1 NFATC3 NLGN1 NPL NR2E1 NR4A3 NTRK2 OTC PACS2 PAIP2 PECAM1 PHACTR1 PKIB PLEKHA5 PLEKHG6 PLEKHH1 PPP2R2D PRND PYGO1 R3HDM1 RYBP SAV1 SCN3B SEPSECS SIAH1 SLC4A4 SNX12 SNX4 SOS2 SPRY3 SRD5A2 SRSF2 SS18L1 STK4 TAFA1 TARDBP TENT4B USP13 VHL WNK1 XKR6 ZBTB34 ZBTB35 ZDHHC14 ZNF101 ZNF284 ZNF98
Column: mmc1.xlsx-hsa-miR-383-3p-target_symbol

Genes (1076): AAK1 ABHD2 ACAD11 ACADM ACOT11 ACSL4 ACSL6 ACTR3 ADA ADAT2 ADGRF3 ADGRG3 ADH6 ADIPOR2 ADORA3 ADSS2 AFF4 AGA AGBL4 AGFG1 AGTPBP1 AGXT2 AKAP10 AKAP7 AKR1B10 AKR1B15 AKR1E2 AMBRA1 ANK2 ANKLE2 ANKRD11 ANKRD34C ANKRD52 ANXA5 ANXA7 AP3M1 APLF APLNR APP ARHGAP15 ARHGAP36 ARHGEF12 ARID2 ARID5B ARIH2 ARK2C ARK2N ARL15 ARL6 ARL8A ARL8B ARNT ARSJ AS3MT ASB6 ASCC3 ASPH ASXL3 ATAD1 ATG5 ATP13A3 ATP13A4 ATP1B2 ATP2B3 ATP6V0A4 ATP6V1G2 ATR ATRN ATXN1 AUTS2 AZI2 AZIN1 B4GALT1 B4GALT6 BACE2 BARD1 BCAP29 BCAS2 BCAS3 BCKDK BCL11A BCL11B BCL2 BCOR BEND7 BEX3 BHLHE22 BIN2 BLCAP BLM BLOC1S6 BNC2 BPIFA1 BPIFA3 BPTF BRCC3 BRIX1 BRPF1 BRWD3 BSX C10orf105 C10orf71 C11orf58 C1orf185 C2CD3 C5orf22 C5orf46 C5orf58 C6orf136 CAAP1 CABYR CACNA2D2 CACNB4 CADM1 CADPS CALB1 CALCRL CALM1 CAMK2D CAMKMT CAMTA1 CAPN13 CAPN3 CAPNS2 CAPS2 CAPZA1 CASZ1 CBFB CBX5 CCN2 CCNB3 CCNT2 CCPG1 CD1E CD209 CD274 CD28 CD47 CD55 CDC16 CDC26 CDC42 CDC42SE2 CDC73 CDH12 CDH18 CDK12 CDK19 CDKN3 CDV3 CEBPZ CELF2 CELF6 CEMIP2 CENPC CEP44 CEP85L CFAP91 CFL1 CFL2 CGGBP1 CGRRF1 CHD3 CHP1 CHST14 CHTOP CIART CIBAR1 CIDEA CLCC1 CLCN5 CLDN12 CLEC16A CLEC3A CLIP1 CLPS CLSTN2 CMTM4 CNBP CNIH1 CNOT3 CNOT4 CNTD1 CNTN3 COA5 COL11A1 COL12A1 COL15A1 COLEC10 COMMD3 COPS5 CORO1C CPD CPEB3 CPEB4 CPM CPNE8 CPNE9 CRB1 CREB5 CRYGS CSNK1G1 CSPG5 CSRNP3 CTIF CTNNAL1 CTSF CTTNBP2NL CUL4A CUL4B CXCL12 CYLD CYP4A11 CYP4A22 CYP7B1 CYSTM1 DAG1 DAPK1 DBX2 DCAF10 DCK DCLK1 DCST1 DCX DDI2 DDX21 DENND1B DENND2B DEPTOR DHRS13 DHX15 DICER1 DIXDC1 DLEC1 DLG2 DLGAP3 DMTF1 DNAJC1 DNAL1 DNER DNMT3A DORIP1 DPAGT1 DPP10 DPP4 DPYD DR1 DSCAM DSEL DSG4 DTHD1 DTNA DTX4 DUSP12 DYNC2LI1 DYNLRB2 DZIP1L E2F7 EBF1 ECEL1 ECI2 ECRG4 ECSCR ECT2L EDEM3 EDF1 EDNRA EFCAB13 EGR3 EIF1AX EIF3I EIF4B EIF4E3 ELAVL2 ELK1 ELL2 ELMOD1 ELMOD2 ELOVL4 ELP4 ENAH ENO2 ENPEP EPAS1 EPB41L1 EPB41L2 EPB41L3 EPB41L4B EPG5 EPHA3 EPHA4 EPHA6 EPM2A EPN2 ERBB4 ERC1 EXO1 EYA1 FAM117B FAM120A FAM120C FAM135B FAM174A FAM193A FAM43B FAM91A1 FANCB FARS2 FAT2 FBXL5 FBXO33 FBXO45 FBXO7 FBXO8 FGF13 FGF7 FGF9 FILIP1 FMNL2 FN1 FOS FOXN2 FOXN3 FOXP1 FRAT1 FRMPD4 FRS2 FSBP FSIP2 FUBP3 FUT9 FXYD4 FYB2 FYTTD1 FZD3 GABRA2 GABRB2 GABRB3 GALNT13 GALNT7 GANAB GAPT GAS2L3 GATA3 GATA6 GBP4 GCKR GDNF GEMIN5 GGPS1 GID4 GIGYF2 GINS3 GLDN GLS GLT8D1 GMEB1 GNAO1 GNPDA2 GNRHR GOLGA6A GOLPH3 GOSR1 GPHN GPHRB GPR61 GPRASP2 GPX5 GRAMD1B GRID1 GRM8 GSDMB GTF2I GTPBP10 GYPA GZF1 H2AC11 H2AZ2 H2BC18 HACD2 HAS3 HAVCR1 HCAR1 HDAC2 HDAC6 HDAC9 HDIP1 HECTD1 HELZ HEPHL1 HERPUD2 HEY2 HHLA2 HIBCH HIC2 HIF1A HIPK1 HLA-DQB2 HMGB3 HMGCS1 HMGN2 HNRNPA1 HNRNPA2B1 HNRNPH2 HNRNPR HOXA3 HOXD13 HP1BP3 HPGD HS6ST2 HSD17B4 HTR1E HTR2C HTR4 HTRA2 HYCC2 HYOU1 IFI30 IFI44 IFNAR2 IFT80 IGF1 IGF1R IGSF1 IL11RA IL12A IL15 IL17RD ILDR2 INSM1 INSR INTS11 IPO9 IQGAP3 IRF1 IRF2BP2 ITGB3BP ITIH6 ITM2C ITPR2 JAG1 JMJD1C JMJD8 JPH4 JUN KALRN KANK2 KANSL2 KAT2A KATNBL1 KBTBD4 KBTBD8 KCNAB1 KCNC1 KCNE4 KCNG3 KCNJ12 KCNJ3 KCNK1 KCNK13 KCNK2 KCTD3 KCTD5 KCTD8 KIAA0232 KIF1B KIF5B KIN KLHDC10 KLHDC2 KLHL3 KLHL7 KLK14 KMO KPNA6 KRT72 KRTAP1-5 KRTAP3-2 LACTB LAMC1 LAMC2 LAMP2 LBP LCE2B LCE2C LCOR LCORL LDB2 LDHB LENG8 LHFPL6 LIN54 LMO7 LRFN5 LRGUK LRP12 LRRCC1 LRRIQ1 LRRTM2 LSM11 LTBP2 LTK LTN1 MACO1 MACROD2 MAF MAGI2 MAK MAL2 MALL MALRD1 MAP2K4 MAPKAP1 MARCHF7 MARCKS MARF1 MARK3 MCCD1 MCL1 MCOLN3 MCU MCUR1 MEAF6 MECOM MECP2 MED1 MED19 MEF2C MEGF10 MEI1 MEIOC MEMO1 MEST MET METTL16 MEX3B MFAP1 MFAP3 MFN1 MFSD1 MFSD2A MFSD6 MGA MIDEAS MINAR1 MIPOL1 MIX23 MLANA MLEC MLH1 MLLT3 MLPH MLX MMP24 MOB4 MORN3 MOSPD1 MPZL1 MREG MRTFB MS4A3 MS4A7 MSH2 MSI1 MSL1 MSL2 MTCP1 MTDH MTM1 MTMR3 MTMR9 MTUS2 MUS81 MXD1 MYB MYF5 MYL12A MYRIP NAAA NBEA NCAM1 NCF4 NCKAP1 NCOR2 NDUFC2 NEDD4 NELL2 NEURL4 NEUROD1 NEXMIF NFAT5 NFIB NFKB1 NFKBIZ NFYB NGLY1 NGRN NHSL3 NID2 NKD1 NKTR NKX2-1 NLGN1 NLGN2 NLK NNAT NOL4 NOMO1 NOVA1 NPAT NPM1 NPM3 NPPB NPTX1 NQO1 NR1D2 NR1H4 NR3C1 NR3C2 NR4A1 NREP NRG1 NRIP3 NSD2 NSD3 NSG2 NUCB2 NUCKS1 NUP153 NUP205 NXPH1 OAS1 ODR4 OGFOD3 OIP5 OPCML OPN3 OPRM1 ORC5 ORMDL1 ORMDL3 OTUD4 OTX2 PA2G4 PABIR2 PABIR3 PAFAH1B1 PAK1 PAN3 PAPOLA PAPPA PARD6B PATZ1 PAX3 PAXBP1 PCDH15 PCDH19 PCDH9 PCGF5 PCM1 PCNX1 PDE12 PDE8A PDE8B PDK3 PDLIM5 PDS5A PELI1 PERP PEX13 PEX5L PFN2 PGAP1 PGAP2 PGCKA1 PGM5 PHACTR3 PHF19 PHF20L1 PHF21A PHF6 PHKB PI3 PI4K2A PICALM PIK3R1 PIP4K2B PIP4K2C PITPNM2 PKIA PLA1A PLCXD3 PLEKHA6 PLXNA2 PMEPA1 PMFBP1 PMP22 PNRC1 POC1B POGK POPDC1 POU3F2 POU4F2 PPARGC1A PPIL6 PPM1B PPP1CB PPP1R10 PPP1R17 PPP1R1C PPP1R9A PPP2R2D PPP2R5E PPP4R3B PPP6R2 PPTC7 PRDM5 PRDX3 PRELID2 PREX2 PRKAA2 PRKAG1 PRKAR1A PRKAR2A PRKG1 PRP4K PRPS1 PRR16 PRR3 PRRT1 PRUNE2 PSMB8 PSMD3 PSMG2 PTPRE PTPRF PURA PURB PURG PWWP3B PXYLP1 PYCARD QKI QTMAN RAB18 RAB1A RAB24 RAB3B RAB3IP RAB4A RAB5A RAB5B RAB5C RAB7A RAB8A RABEP2 RABGAP1 RAD51 RAD54B RAG2 RALA RAP2A RAP2C RAPGEF2 RASL10B RASSF8 RB1CC1 RBBP9 RBM24 RBM26 RBM3 RBM39 RBM6 RBMS1 RBMX RCBTB2 RELA REP15 RETREG1 RETREG3 RFC2 RGL1 RGS7BP RHAG RHOBTB1 RHOT1 RIMBP2 RIMKLB RIMS2 RLIM RMND5A RNF11 RNF139 RNF141 RNF146 RNF149 ROGDI RORC RPE RPL22 RPL36A-HNRNPH2 RPP14 RPS6 RPS6KB1 RPS6KC1 RRN3 RSBN1 RTF1 RUFY3 SACS SALL1 SAMD12 SAMD4B SAMTOR SARAF SATB1 SATB2 SBK1 SCLT1 SEC24A SEC24D SEC63 SEMA3A SEMA6A SENP3 SERF1A SETBP1 SGMS1 SH2B3 SH3KBP1 SHMT2 SIK3 SIRT1 SKIDA1 SLC10A4 SLC12A1 SLC12A6 SLC13A3 SLC1A2 SLC24A3 SLC2A6 SLC30A1 SLC30A5 SLC30A8 SLC31A1 SLC32A1 SLC35A2 SLC35A3 SLC38A5 SLC44A1 SLC47A2 SLC4A10 SLC5A3 SLC6A15 SLC8A1 SLITRK2 SLITRK4 SLMAP SMAD2 SMAD4 SMARCA2 SMC1B SMOX SNCG SNX12 SNX18 SNX3 SON SORBS2 SORCS1 SOSTDC1 SOX11 SOX5 SP4 SPAG11B SPAST SPATA18 SPATS2 SPHKAP SPINK5 SPP2 SPPL3 SPRR3 SPRYD7 SPTLC3 SRC SRRM4 SRSF11 SRSF2 SRSF7 SSRP1 SST ST3GAL3 ST6GALNAC1 ST7L ST8SIA4 STC1 STK26 STK39 STK40 STMN4 STRAP STRN3 STX17 STYXL1 SUB1 SUCO SULF1 SULT2A1 SUMO1 SURF4 SUZ12 SV2A SV2B SYNJ1 SYNPR SYPL2 SYT11 SYT14 TADA1 TAF1 TAF4B TAF9B TAGLN3 TAOK3 TASP1 TBCK TBL1XR1 TCAF2 TCEAL7 TCEAL8 TCF7L1 TENM2 TENT4B TERF1 TEX36 TFAP2A TFAP2B TFEC THAP10 TIMM23 TIMM8A TMED10 TMED5 TMEM135 TMEM161B TMEM168 TMEM182 TMEM26 TMEM260 TMEM39B TMEM64 TMEM9 TMEM98 TMPRSS12 TMPRSS3 TNFSF12 TNFSF12-TNFSF13 TNFSF13 TNPO1 TOMM70 TOP1 TOP2B TOX3 TRABD2A TRAK1 TRAM2 TRIM2 TRIM33 TRIM37 TRIM44 TRIM9 TRMO TRMT13 TRPC6 TRPS1 TSC22D2 TSEN2 TSHR TSPAN12 TSPAN14 TTC14 TTLL3 TUBA1A TVP23B TVP23C TYW5 UBAC1 UBE2F UBE2G1 UBE2J1 UBE2N UBE2QL1 UBE2R2 UBE2W UBL3 UBP1 UBR7 UBXN7 UNC13C UNC79 USP32 USP6NL UTY UVRAG VAMP2 VAMP5 VEGFA VPS26B VPS35 VPS52 VPS72 VSIG4 VTCN1 VWA3B VWA8 WAC WBP1 WDFY3 WDR26 WDR49 WFDC9 WNK4 WNT16 WNT7A WSB1 XIAP XKR6 XPR1 XRN2 YAF2 YAP1 YBX1 YOD1 YTHDF1 YTHDF3 ZBTB10 ZBTB18 ZBTB39 ZC2HC1A ZC3H11D ZC3H12B ZC3H13 ZC3H4 ZCCHC2 ZDHHC16 ZDHHC5 ZFAND6 ZFHX3 ZFP64 ZFP69 ZIC3 ZIC5 ZMYND11 ZNF148 ZNF185 ZNF281 ZNF292 ZNF395 ZNF410 ZNF420 ZNF451 ZNF503 ZNF618 ZNF644 ZNF654 ZNF704 ZNF738 ZNF740 ZNF831 ZNHIT3 ZRANB2 ZSCAN2 ZSWIM5 ZXDA ZXDB
Column: mmc1.xlsx-hsa-miR-383-5p-target_symbol

Paper: PMC12686728 (part 1 of 3)
